Paper: PMC7899990
Gene lists read by software from the paper's tables and supplementary files (Rummagene). Names were converted to human gene symbols, whatever the organism studied; row order is not kept.

Column: Table_1.XLSX-Sheet1-Supplementary_Table_1_List_of_immunal_cell_metagenes
Caption: that were deeply researched and widely accepted, and the metagene set was shown in **Supplementary Table 1**  Click here for additional data file
Genes (767): ABAT, ABCA1, ABCB1, ABCD1, ABHD3, ABTB1, ACADM, ACAP1, ACP5, ACTG1, ACTN4, ACTR3, ADA2, ADAM12, ADAM28, ADAM8, ADAMTS12, ADAMTS3, ADCY9, ADGRE1, ADGRE3, ADRM1, AHCYL1, AHCYL2, AHNAK, AHSA1, AICDA, AIF1, AIM2, AKNA, AKR7A3, AKT3, ALCAM, ALDH1A2, ALDH3A2, ALDH9A1, ALOX15, AMPD2, AMT, ANK1, ANKRD22, ANXA5, APOBEC3A, APOL3, AQP3, AQP9, ARHGAP10, ARHGAP15, ARHGAP25, ARL1, ASB2, ASGR1, ASGR2, ATIC, ATM, ATP10D, ATP5F1A, ATP5F1B, ATP5MG, ATP6V1A, ATP6V1B2, AXL, B3GALNT1, B3GALT2, B3GAT1, BACH2, BASP1, BBS12, BCL11B, BCL2, BCL2L1, BCL6, BIRC3, BIRC5, BLK, BMI1, BRIP1, BST1, BST2, BTN2A2, BTN3A2, BTNL8, BZW2, C1GALT1C1, C1QB, C1QC, C1orf162, C1orf54, C2CD4A, C2CD4B, C3AR1, C5AR2, C5orf15, CA2, CALD1, CAMTA1, CAPG, CAPZA1, CARD8, CASP3, CASP5, CASQ1, CAVIN2, CBX6, CCDC88A, CCL1, CCL13, CCL14, CCL18, CCL20, CCL21, CCL23, CCL26, CCL3L1, CCL3L3, CCL4, CCL5, CCNA1, CCNA2, CCNB1, CCR2, CCR5, CCR7, CCR9, CCT6B, CD101, CD109, CD14, CD151, CD160, CD180, CD19, CD1D, CD2, CD200, CD207, CD209, CD22, CD27, CD300E, CD300LB, CD300LF, CD302, CD33, CD36, CD37, CD38, CD3D, CD3E, CD3G, CD4, CD40, CD47, CD48, CD52, CD53, CD55, CD59, CD6, CD63, CD68, CD69, CD7, CD70, CD72, CD79B, CD83, CD84, CD86, CD8A, CD96, CDA, CDC25C, CDC5L, CDC7, CDH2, CDH3, CDHR1, CDK5, CDK5R1, CDKN3, CEACAM3, CEACAM8, CEBPA, CENPF, CETN3, CFHR3, CFL1, CFLAR, CFP, CHRM3, CHST12, CHST15, CLCN5, CLEC10A, CLEC17A, CLEC1A, CLEC4A, CLEC4C, CLEC5A, CLEC7A, CLEC9A, CLIC2, CLIC3, CLTB, CMA1, CMKLR1, CNPY3, CNPY4, CNR1, CNR2, COL23A1, COL4A1, COL4A4, COL5A3, COX7A2L, CPA3, CPM, CR2, CREB1, CREB3L4, CREB5, CRTAM, CRTC2, CRTC3, CRYBB1, CSE1L, CSF1, CSF1R, CSF2, CSF2RA, CSF3R, CSNK2A2, CSRP2, CSTA, CSTB, CTBS, CTPS1, CTSD, CTSG, CTSS, CTSZ, CXCL1, CXCR1, CXCR2, CXCR4, CXCR6, CYBB, CYLD, CYP27A1, CYP27B1, CYRIA, CYTH1, DAB1, DAB2, DACH1, DAPK1, DAPK2, DAPP1, DARS1, DAXX, DAZAP2, DBNL, DCAF12, DDX17, DDX55, DEPDC5, DGKH, DHFR, DLC1, DLEU7, DLL4, DNAJC12, DOC2B, DOCK9, DPP4, DPYD, DRC2, DUSP14, DUSP2, DUSP6, DYNLL1, DYRK2, EGR3, EIF1, EIF3M, EIF4A1, ELMO2, ELMOD3, EMP1, EMP3, ENC1, ENG, ENPP1, ENTPD5, ERBB3, ESCO2, ETS1, EVI5, EXO1, EXOC6, EXOSC9, EZH2, F11R, F12, F13A1, FABP1, FABP5, FADD, FASLG, FBXO30, FCAR, FCER1A, FCER1G, FCGR1A, FCGR2A, FCGR2B, FCGR2C, FCGR3A, FCGR3B, FCN1, FCRL1, FCRL2, FCRL3, FCRL4, FCRL5, FCRL6, FCRLA, FERMT3, FES, FFAR2, FGF18, FGF2, FGF7, FKBP4, FLT3LG, FN1, FOSB, FOSL1, FOXP3, FPR1, FPR2, FRAT2, FRMD4A, FST, FSTL1, FTL, FUCA1, FURIN, FUT4, FUT5, FYN, FZD2, FZR1, GAB3, GABARAP, GASK1B, GATA2, GATA3, GATM, GBP3, GDE1, GEMIN6, GFPT2, GIPR, GLIPR1, GLS2, GLUD1, GM2A, GMPR, GNAI1, GNG7, GNLY, GPR137B, GPR18, GPR183, GPR25, GPR27, GPR65, GPRC5C, GPSM3, GPT2, GPX1, GRB2, GREM2, GRIN1, GSS, GSTA4, GUSB, GZMA, GZMH, GZMK, GZMM, HAL, HAPLN3, HAVCR1, HDAC9, HDC, HDGFL2, HELLS, HEY1, HIGD1A, HIVEP2, HK3, HLA-DMB, HLA-DOB, HLA-DPA1, HLA-DPB1, HLA-DQA1, HLA-DQA2, HLA-E, HNMT, HOXA1, HRH1, HS2ST1, HS3ST1, HSD11B1, HSPA4, HSPA6, HSPB6, HTR2B, HUNK, HVCN1, IARS1, ICAM2, ICAM3, IDH3A, IFI16, IFITM2, IFT80, IGF1, IGF2, IGFBP5, IGSF6, IKZF1, IL10RB, IL12A, IL17A, IL17C, IL17F, IL17RA, IL17RC, IL17RE, IL18BP, IL1RN, IL21R, IL23A, IL26, IL2RB, IL32, IL34, IL3RA, IL4R, IL5RA, ILDR1, INKA2, INPP5F, IRAG2, IRF1, ISM2, ITGA2B, ITGA4, ITGA9, ITGAL, ITGAM, ITGB1, ITGB2, ITGB4, ITIH2, ITK, IVNS1ABP, KANK2, KDM4C, KIF11, KIR2DL1, KIR2DL2, KIR2DL3, KIR2DS1, KIR2DS2, KIR2DS4, KIR2DS5, KIR3DL1, KIR3DL2, KIRREL3, KLF5, KLHL21, KLHL7, KLRC1, KLRF1, KLRG1, KNTC1, KRT23, KRT80, KRT86, L1CAM, LAIR2, LAMC1, LAMP2, LAMP3, LCK, LCORL, LDB3, LGALS1, LGMN, LILRA5, LILRB5, LIME1, LIPA, LMNB1, LONRF3, LRP1, LRRC32, LRRC42, LSP1, LST1, LTC4S, LTK, MAGED1, MAK, MAN1B1, MAPK7, MARCKSL1, MARCO, MBP, MC5R, MDH1, METRNL, METTL21A, MFAP3L, MGAM, MICA, MICAL3, MICB, MINPP1, MLST8, MMD, MMP12, MMP15, MMP25, MNDA, MOCOS, MPL, MPZL1, MRC1, MS4A1, MS4A2, MS4A6A, MSRB1, MYC, MYL6B, NAA16, NCAM1, NCF1, NCOA4, NCR1, NCR2, NDUFB9, NEFL, NFATC2IP, NFKBIA, NIBAN3, NKG7, NME8, NOL11, NOS2, NOTCH3, NPL, NR4A3, NRP1, NRP2, NTRK1, NUCB2, NUF2, OFD1, OGT, OSBPL1A, P2RX5, P2RY10, P2RY14, PARVG, PDCD1, PDCD1LG2, PDCD6, PDE4B, PDE6C, PDGFRL, PDIA4, PDPN, PELO, PGGHG, PHLDA1, PHRF1, PIK3IP1, PILRA, PKD2L2, PKM, PLA2G4A, PLAU, PLEK, PNOC, PNPLA6, PORCN, PQBP1, PRC1, PRDX1, PROK2, PRSS23, PSAP, PSAT1, PSMC4, PTGDR2, PTGER2, PTGES2, PTGIR, PTGS1, PTGS2, PTRH2, RAB1A, RAB27B, RAB38, RAE1, RAET1E, RALB, RARA, RBMS3, RCSD1, RDX, REPS1, RETNLB, RETREG1, RGS1, RGS16, RHOA, RNASE2, RNASE3, RNF125, RNF128, RNF141, RPL37A, RPS24, RPS7, RPS9, RRAGD, RRP12, RTKN2, RUBCN, RUNX2, RYR1, S100A12, S100A4, S100A8, S100A9, SAMSN1, SAV1, SCG2, SDCBP, SEC14L1, SELE, SELL, SELP, SERTAD2, SETD7, SFXN3, SH2D6, SH3KBP1, SIGLEC1, SIGLEC10, SIGLEC14, SIGLEC5, SIGLEC6, SIGLEC7, SIGLEC8, SIGLEC9, SIK1, SIRPA, SIRPG, SIT1, SKAP1, SLA, SLAMF9, SLC15A3, SLC18A2, SLC25A37, SLC35B3, SLC6A4, SLC7A7, SMAD4, SMCO4, SNURF, SORL1, SOX5, SP100, SPCS3, SPIB, SPP1, SRA1, ST3GAL6, ST8SIA4, STAB1, STAC, STAP1, STAT5A, STAT5B, STEAP4, STX4, SYNM, TACSTD2, TAGAP, TAL1, TBX21, TCL1A, TEX264, TFEC, THBD, THUMPD2, TIGIT, TIMM13, TIPIN, TLR8, TLR9, TMBIM6, TMED2, TMPRSS3, TNFAIP2, TNFRSF10C, TNFRSF11A, TNFRSF17, TNFRSF1A, TNFRSF6B, TNFSF14, TNIP2, TOGARAM2, TOX4, TPK1, TRADD, TRAF1, TRAF3IP2, TRAT1, TREM1, TREM2, TREML1, TREML4, TRIB2, TSLP, TXNIP, TYRO3, UBA52, UBASH3A, UBD, ULBP1, UPK3A, UPP1, UQCRB, USP9Y, VCAM1, VIM, VNN1, VNN2, WIPF1, WNT5B, XPO6, XRCC6, YBX2, ZAP70, ZCCHC2, ZCRB1, ZEB2
